Paper: PMC10329598
Gene lists read by software from the paper's tables and supplementary files (Rummagene). Names were converted to human gene symbols, whatever the organism studied; row order is not kept.

Column: 439_2023_2563_MOESM2_ESM.xlsx-MitoCarta3_0_proteins_matrix-Gene_names
Caption: Supplementary file 2 (XLSX 1268 kb)
Genes (563): AARS2, AASS, ABAT, ABCB6, ABCD3, ABHD10, ABHD11, ACAA1, ACAA2, ACACA, ACAD11, ACAD9, ACADM, ACADS, ACADSB, ACADVL, ACAT1, ACLY, ACO2, ACOT13, ACOT7, ACOT9, ACSF2, ACSL1, ACSS3, AFG3L2, AGK, AIFM1, AIFM2, AK2, AK3, AK4, AKR7A2, ALDH18A1, ALDH1B1, ALDH1L2, ALDH2, ALDH3A2, ALDH4A1, ALDH6A1, ALDH7A1, ALDH9A1, APEX1, APOO, APOOL, ARF5, ARL2, ARMC10, ARMCX1, ARMCX2, ARMCX3, ARMCX6, ATAD1, ATAD3A, ATP5F1A, ATP5F1B, ATP5F1C, ATP5F1D, ATP5ME, ATP5MF, ATP5MG, ATP5MJ, ATP5PB, ATP5PD, ATP5PF, ATP5PO, ATPAF1, AUH, BAD, BAK1, BAX, BCAT2, BCKDHA, BCKDHB, BCL2L1, BCL2L13, BCS1L, BID, BLOC1S1, BNIP3L, BPHL, C1QBP, C8orf82, CA5B, CARS2, CASP3, CASP9, CAT, CBR3, CCDC90B, CHCHD3, CHCHD4, CHCHD6, CISD1, CLPB, CLPP, CLPX, COA3, COA6, COASY, COMT, COQ5, COQ8B, COQ9, CORO7, COX15, COX17, COX4I1, COX5A, COX5B, COX6A1, COX6B1, COX6C, COX7A1, COX7A2, COXFA4, CPOX, CPT1A, CPT2, CRAT, CRYZ, CS, CYB5B, CYB5R3, CYCS, CYP27A1, DAP3, DARS2, DBI, DBT, DCAKD, DCXR, DECR1, DGLUCY, DHRS1, DHRS7B, DHTKD1, DHX30, DIABLO, DLAT, DLD, DLST, DNAJA3, DNAJC11, DNAJC19, DTYMK, DUT, EARS2, ECH1, ECHDC1, ECHS1, ECI1, ECI2, ELAC2, ENDOG, ETFA, ETFB, ETFDH, ETHE1, EXOG, FAHD1, FAM162A, FARS2, FASN, FASTKD4, FDPS, FDXR, FECH, FH, FIS1, FKBP10, FKBP8, FLAD1, FOXRED1, FTH1, FUNDC2, FXN, GADD45GIP1, GCDH, GCSH, GFM1, GHITM, GLOD4, GLRX5, GLS, GOLPH3, GOT2, GPD2, GPX1, GPX4, GRHPR, GRPEL1, GRSF1, GSR, GSTK1, GSTZ1, GUK1, HADH, HADHA, HADHB, HAGH, HARS2, HCCS, HDHD3, HDHD5, HEBP1, HIBADH, HIBCH, HIGD1A, HINT1, HINT2, HINT3, HMGCL, HSD17B10, HSD17B4, HSDL2, HSPA9, HSPD1, HSPE1, HTATIP2, HTRA2, IARS2, IDE, IDH2, IDH3A, IDH3B, IDH3G, IDI1, ISCU, ISOC2, IVD, KARS1, KGD4, KYAT3, LACTB, LACTB2, LAP3, LDHB, LETM1, LETMD1, LIG3, LONP1, LRPPRC, LYPLA1, LYPLAL1, LYRM4, LYRM7, MACROD1, MAVS, MCCC1, MCCC2, MCEE, MCU, MCUB, MDH2, ME2, ME3, MECR, MFF, MFN2, MGARP, MGST1, MGST3, MICOS13, MICU1, MICU2, MIPEP, MIX23, MLYCD, MMAA, MMAB, MMUT, MPC1, MPC2, MPST, MPV17, MRPL1, MRPL10, MRPL11, MRPL12, MRPL13, MRPL15, MRPL16, MRPL17, MRPL19, MRPL27, MRPL28, MRPL3, MRPL34, MRPL37, MRPL38, MRPL39, MRPL4, MRPL40, MRPL42, MRPL46, MRPL47, MRPL48, MRPL49, MRPL50, MRPL52, MRPL53, MRPL9, MRPS10, MRPS12, MRPS14, MRPS16, MRPS17, MRPS18A, MRPS18B, MRPS22, MRPS23, MRPS25, MRPS27, MRPS28, MRPS30, MRPS31, MRPS34, MRPS35, MRPS5, MRPS6, MRPS7, MRPS9, MRRF, MSRA, MSRB3, MT-ATP8, MT-CO1, MT-CO2, MT-ND1, MT-ND2, MT-ND4, MT-ND5, MTCH1, MTCH2, MTFR1L, MTHFD1L, MTHFD2, MTPAP, MTRF1, MTX1, MTX2, NADK2, NARS2, NAXD, NAXE, NDUFA10, NDUFA11, NDUFA12, NDUFA13, NDUFA2, NDUFA3, NDUFA5, NDUFA6, NDUFA7, NDUFA8, NDUFA9, NDUFAB1, NDUFAF2, NDUFAF3, NDUFAF4, NDUFAF7, NDUFB1, NDUFB10, NDUFB11, NDUFB3, NDUFB4, NDUFB5, NDUFB6, NDUFB7, NDUFB8, NDUFB9, NDUFC1, NDUFS1, NDUFS2, NDUFS3, NDUFS4, NDUFS5, NDUFS6, NDUFS7, NDUFS8, NDUFV1, NDUFV2, NDUFV3, NFS1, NFU1, NIF3L1, NIPSNAP1, NIPSNAP2, NIPSNAP3A, NIT1, NIT2, NLN, NME3, NNT, NRDC, NSUN2, NT5DC2, NUDT19, NUDT2, NUDT5, NUDT9, OAT, OCIAD1, OGDH, OMA1, OPA1, OSBPL1A, OXA1L, OXCT1, OXR1, PABPC1, PABPN1, PAICS, PARK7, PC, PCCA, PCCB, PCK2, PDE12, PDHA1, PDHB, PDHX, PDP1, PDPR, PEX11B, PGAM5, PHB1, PHB2, PHYH, PISD, PITRM1, PLPBP, PLSCR3, PMPCA, PMPCB, PNPLA8, PNPO, PNPT1, POLDIP2, PPA2, PPIF, PPOX, PRDX2, PRDX3, PRDX4, PRDX5, PRDX6, PREPL, PRKACA, PTCD3, PTGES2, PTRH2, PUS1, PXMP2, PYCR1, PYCR2, QDPR, QTRT1, RARS2, RCC1L, RDH14, REXO2, RHOT1, RHOT2, RIDA, RMDN1, RMDN3, RTN4IP1, SAMM50, SARS2, SCO1, SCO2, SCP2, SDHA, SDHAF2, SDHB, SDHC, SDHD, SDSL, SELENOO, SFXN1, SFXN3, SHMT2, SIRT3, SIRT5, SLC25A1, SLC25A11, SLC25A12, SLC25A13, SLC25A20, SLC25A22, SLC25A24, SLC25A3, SLC25A4, SLC25A46, SLC25A5, SLC25A6, SLC30A9, SLIRP, SMDT1, SNAP29, SND1, SOD1, SOD2, SPR, SPRYD4, SPTLC2, SQOR, SSBP1, STOM, STOML2, STX17, SUCLA2, SUCLG1, SUCLG2, SYNJ2BP, TACO1, TAMM41, TFAM, THNSL1, TIMM10B, TIMM13, TIMM29, TIMM44, TIMM50, TIMM8A, TIMM8B, TIMM9, TIMMDC1, TMEM126A, TMEM205, TMEM65, TOMM20, TOMM22, TOMM34, TOMM40, TOMM70, TRAP1, TRMT1, TRMT10C, TRNT1, TSFM, TSPO, TST, TUFM, TXN2, TXNRD1, TXNRD2, UQCC1, UQCC2, UQCR10, UQCRB, UQCRC1, UQCRC2, UQCRH, UQCRQ, VDAC1, VDAC2, VDAC3, VWA8, YARS2, YME1L1

Column: 439_2023_2563_MOESM1_ESM.xlsx-POI_Candidate_gene_list-POI
Caption: Supplementary file 1 (XLSX 129 kb)
Genes (546): AARS2, ABCB1, ABRAXAS1, ACVR2B, ADAMTS1, ADAMTS16, ADAMTS19, ADGRA2, AFF2, AGT, AHR, AIFM1, AIRE, ALOX12, ALOX15, ALOX5, AMBP, AMH, AMHR2, ANKK1, ANKRD22, APAF1, AQP4, AR, AREG, ASH2L, ATG7, ATM, ATP2C1, AXIN1, BANP, BAX, BBS9, BCKDHB, BCL2L1, BCORL1, BECN1, BLM, BMAL1, BMP15, BMP2, BMP5, BMP6, BMP7, BMP8B, BMPER, BMPR1A, BMPR1B, BMPR2, BNC1, BRCA2, BRD2, BRSK1, C1GALT1, CAMSAP2, CASP10, CASP2, CASP3, CASP8, CBX1, CBX2, CBX3, CBX5, CCBE1, CCDC171, CCN2, CCNH, CCNJ, CCNT2, CDC16, CDC7, CDH1, CDH5, CDK2, CEBPA, CEBPB, CENPA, CENPE, CENPI, CETN2, CITED2, CLASP1, CLDN11, CLPP, CNTNAP1, COL4A5, COL4A6, COMT, CPEB1, CSMD1, CSPG5, CTNNB1, CXCL12, CXCR4, CXXC1, CYP11A1, CYP11B1, CYP17A1, CYP19A1, CYP1B1, CYP26B1, DACH2, DAZL, DBH, DCAF1, DCAF13, DDB1, DDI1, DDR2, DGCR6, DGCR8, DHFR, DHH, DIAPH2, DLX5, DLX6, DMC1, DMRT1, DNAH1, DNAH5, DNAH6, DNAI2, DNAJC13, DND1, DUSP22, EDN1, EDN2, EDNRA, EDNRB, EFNA5, EGF, EGFR, EGR1, EIF2B2, EIF2B4, EIF2S2, EIF4ENIF1, ELAVL2, ELOVL2, EMX2, ERCC6L2, EREG, ESR2, ESRRB, ESRRG, ETV5, EXO1, EXOSC10, F5, FABP5, FANCA, FANCC, FANCE, FANCG, FANCI, FANCL, FANCM, FBXO30, FBXO32, FER1L6, FEZF1, FGF8, FGF9, FGFR1, FIGLA, FKTN, FMN2, FMNL1, FMR1, FNDC4, FOXK2, FOXL2, FOXO1, FOXO3, FOXO4, FOXP3, FRMPD3, FSD1L, FSHB, FSHR, FST, GAB2, GALT, GATA4, GDF9, GDNF, GHR, GJA4, GNAS, GNRH1, GNRHR, GPR3, GPRASP3, GREM1, GREM2, GSPT1, H1-8, HARS2, HAUS7, HAX1, HDAC1, HDAC2, HDX, HELLS, HELQ, HERC1, HES1, HESX1, HFM1, HGF, HIRA, HK3, HORMAD1, HS6ST1, HS6ST2, HSD17B1, HSD17B4, HSD17B6, HSD3B2, HSF1, HSF2, HSPBP1, HTRA3, HYAL1, HYAL2, HYAL3, IGF1, IGF2R, IGFBP6, IGFBP7, IL11, IL18, IL1A, IMMP2L, INHA, INHBA, INHBB, INHBC, INSL3, INTS13, IPO4, IRS2, IRS4, JAG2, JAK1, KDR, KHDRBS1, KIF24, KIF4A, KISS1, KISS1R, KITLG, KLHL13, KPNA3, LAMC1, LARS2, LATS1, LEPR, LGR4, LGR5, LHB, LHCGR, LHX3, LHX8, LHX9, LIN28A, LIN28B, LIPC, MACF1, MAD2L1, MAP4K4, MAPK1, MAPK14, MAPK3, MARF1, MBNL3, MCL1, MCM8, MCM9, MCPH1, MDM2, MEI1, MEI4, MEIG1, MEIOB, MEIOC, METAP1D, MFN1, MGAT1, MIOS, MKLN1, MLH3, MOS, MPPED2, MRE11, MRPS28, MSH4, MSH5, MSI1, MSI2, MT-ATP6, MT-CO1, MTA3, MTHFR, MZT2A, NAIP, NANOS1, NANOS2, NANOS3, NBL1, NBN, NEDD1, NEK8, NFAT5, NGF, NLRP11, NLRP5, NOBOX, NOG, NPC1, NPC2, NPPC, NPR2, NR2C2, NR4A2, NR5A1, NR5A2, NR6A1, NRIP1, NSMCE2, NSMF, NTF3, NTF4, NTRK3, NUP107, NUP133, NUP155, NUP37, NUP43, NUP50, NUPR1, NXF2, OAS1, ODC1, OOEP, PABPC1L, PADI6, PAK1, PAPPA, PARP1, PATL2, PCDH11X, PCDH19, PCMT1, PCNA, PCNT, PCSK1, PCSK5, PCSK6, PCYT1B, PDE3A, PDK1, PDS5B, PGR, PGRMC1, PHF1, PIK3R1, PIN1, PLCB1, PMAIP1, PMM2, PNPLA7, POF1B, POLG, POLR2C, POLR3H, POR, POU1F1, POU5F1, PPARG, PPM1A, PPM1B, PRDM1, PRDM9, PRDX2, PREPL, PRIM1, PRKAA1, PRKAA2, PRL, PRLR, PROK2, PROKR2, PROP1, PRORP, PRRC2A, PSMC3IP, PTGER2, PTGS2, PTX3, RAC1, RAD21L1, RAD50, RAD51C, RB1CC1, RBBP8, RCBTB1, REC8, RECQL, RECQL4, RECQL5, RFPL4A, RHBDL2, RHOBTB1, RHOXF1, RICTOR, RNF212, RNF44, ROR2, RPS26, RPS6, RPTOR, RSPH1, RSPO1, RSPO2, RUNX3, RXRG, SALL4, SAPCD1, SCAF11, SEH1L, SETDB1, SFI1, SFPQ, SGO2, SH2B1, SIRT1, SIX2, SKP2, SLC14A2, SLC44A2, SMAD1, SMAD2, SMAD5, SMAD9, SMARCC1, SMC1B, SMC2, SMO, SOHLH1, SOHLH2, SOX15, SOX3, SOX8, SOX9, SPDYA, SPIDR, SPO11, SRC, SRD5A1, SRD5A2, SRPK3, SSBP2, SSH1, SST, STAG1, STAG3, STAT5A, STAT5B, STRA8, SULT1E1, SUN1, SYCE1, SYCE2, SYCE3, SYCP1, SYCP2, SYCP2L, SYCP3, TAC3, TACR1, TACR3, TAF4B, TAL2, TBPL2, TDRD3, TET1, TEX11, TEX12, TEX14, TG, TGFBR3, TGIF2LX, THBS1, THOC6, TLK1, TMCO1, TMEM150B, TMEM38B, TNF, TNFAIP6, TNFRSF11A, TNFRSF1A, TNFSF11, TOPAZ1, TP63, TPT1, TRIM37, TRIP13, TSHB, TSPYL6, TUBB8, TUBG2, TUBGCP4, TUBGCP5, UBR2, UBR4, UIMC1, UMODL1, UNC5A, USP34, USP53, USP9X, UTP14A, UTP14C, VAX1, VCAN, VEGFA, VLDLR, WDR62, WEE2, WNT4, WRN, WWTR1, XPNPEP2, XPO1, XRCC4, XRCC6, YBX2, ZFR2, ZFX, ZNF462, ZP1, ZP2, ZP3, ZP4

Column: 439_2023_2563_MOESM1_ESM.xlsx-Deafness_IsolatedAndComplex-Entity_Name; 439_2023_2563_MOESM1_ESM.xlsx-Deafness_IsolatedAndComplex-Gene_Symbol; 439_2023_2563_MOESM1_ESM.xlsx-Deafness_IsolatedAndComplex-HGNC
Caption: Supplementary file 1 (XLSX 129 kb)
Genes (243): ABCC1, ABHD12, ACOX1, ACTB, ACTG1, ADCY1, ADGRV1, AFG2A, AFG2B, AIFM1, AK2, ALMS1, AMMECR1, AP1B1, ATP2B2, ATP6V1B1, BCAP31, BCS1L, BDP1, BSND, CABP2, CACNA1D, CATSPER2, CCDC50, CD151, CD164, CDC14A, CDH23, CDK5RAP2, CEACAM16, CEP250, CEP78, CHD7, CHSY1, CIB2, CISD2, CLDN14, CLDN9, CLIC5, CLPP, CLRN1, CLRN2, CNRIP1, COCH, COL11A1, COL11A2, COL2A1, COL4A5, COL4A6, COL9A1, COL9A2, COL9A3, CRLS1, CRYM, DCAF17, DCDC2, DIABLO, DIAPH1, DIAPH3, DMXL2, DNMT1, DSPP, EDN3, EDNRB, EHD1, ELMOD3, EPS8, EPS8L2, ERAL1, ESPN, ESRP1, ESRRB, EYA1, EYA4, FBRSL1, FDXR, FGF3, FITM2, FOXF2, FOXI1, GATA2, GATA3, GGPS1, GIPC3, GJB1, GJB2, GJB3, GJB4, GJB6, GPSM2, GRAP, GREB1L, GRHL2, GRXCR1, GRXCR2, GSDME, HAAO, HARS1, HARS2, HGF, HOMER2, HOXA1, HOXA2, HSD17B4, ILDR1, KARS1, KCNE1, KCNJ10, KCNJ16, KCNQ1, KCNQ4, KDM3B, KIT, KITLG, KMT2D, LARS2, LETM1, LHFPL5, LHX3, LMX1A, LOXHD1, LRP2, LRTOMT, MAP1B, MARVELD2, MASP1, MCM2, MET, MITF, MN1, MORC2, MPZL2, MSRB3, MTSS2, MYH14, MYH9, MYO15A, MYO3A, MYO6, MYO7A, NARS2, NDRG1, NMNAT1, NR2F1, OGDHL, OPA1, OSBPL2, OTOA, OTOF, OTOG, OTOGL, P2RX2, PAX1, PAX2, PAX3, PBX1, PCDH15, PDSS1, PDZD7, PEX1, PJVK, PLOD3, PLS1, PMP22, PNPT1, POLD1, POU3F4, POU4F3, PPIP5K2, PRORP, PRPS1, PSMC3, PTPRQ, RABGAP1, RDX, RFT1, RIPOR2, RNF220, ROR1, S1PR2, SALL1, SALL4, SCD5, SERAC1, SERPINB6, SGPL1, SIX1, SIX5, SLC12A2, SLC17A8, SLC19A2, SLC26A4, SLC26A5, SLC4A11, SLC52A2, SLC52A3, SLC9A1, SLITRK6, SMPX, SNAI2, SOX10, SOX2, SPATC1L, SPEN, SPNS2, SPTBN4, STRC, STXBP3, SUCLA2, SYNE4, TBC1D24, TBL1Y, TECTA, THOC1, THUMPD1, TIMM8A, TJP2, TMC1, TMEM132E, TMEM43, TMIE, TMPRSS3, TMTC2, TNC, TOP2B, TPRN, TRAF7, TRIOBP, TRPV4, TSPEAR, TUBB4B, TXNL4A, USH1C, USH1G, USH2A, USP48, USP53, VPS33B, WBP2, WFS1, WHRN, YARS1, ZMIZ1

Column: 439_2023_2563_MOESM1_ESM.xlsx-Deafness_IsolatedAndComplex-EnsemblId_GRch37; 439_2023_2563_MOESM1_ESM.xlsx-Deafness_IsolatedAndComplex-EnsemblId_GRch38
Caption: Supplementary file 1 (XLSX 129 kb)
Genes (243): ABCC1, ABHD12, ACOX1, ACTB, ACTG1, ADCY1, ADGRV1, AFG2A, AFG2B, AIFM1, AK2, ALMS1, AMMECR1, AP1B1, ATP2B2, ATP6V1B1, BCAP31, BCS1L, BDP1, BSND, CABP2, CACNA1D, CATSPER2, CCDC50, CD151, CD164, CDC14A, CDH23, CDK5RAP2, CEACAM16, CEP250, CEP78, CHD7, CHSY1, CIB2, CISD2, CLDN14, CLDN9, CLIC5, CLPP, CLRN1, CLRN2, CNRIP1, COCH, COL11A1, COL11A2, COL2A1, COL4A5, COL4A6, COL9A1, COL9A2, COL9A3, CRLS1, CRYM, DCAF17, DCDC2, DIABLO, DIAPH1, DIAPH3, DMXL2, DNMT1, DSPP, EDN3, EDNRB, EHD1, ELMOD3, EPS8, EPS8L2, ERAL1, ESPN, ESRP1, ESRRB, EYA1, EYA4, FBRSL1, FDXR, FGF3, FITM2, FOXF2, FOXI1, GATA2, GATA3, GGPS1, GIPC3, GJB1, GJB2, GJB3, GJB4, GJB6, GPSM2, GRAP, GREB1L, GRHL2, GRXCR1, GRXCR2, GSDME, HAAO, HARS1, HARS2, HGF, HOMER2, HOXA1, HOXA2, HSD17B4, ILDR1, KARS1, KCNE1, KCNJ10, KCNJ16, KCNQ1, KCNQ4, KDM3B, KIT, KITLG, KMT2D, LARS2, LETM1, LHFPL5, LHX3, LMX1A, LOXHD1, LRP2, LRRC51, MAP1B, MARVELD2, MASP1, MCM2, MET, MITF, MN1, MORC2, MPZL2, MSRB3, MTSS2, MYH14, MYH9, MYO15A, MYO3A, MYO6, MYO7A, NARS2, NDRG1, NMNAT1, NR2F1, OGDHL, OPA1, OSBPL2, OTOA, OTOF, OTOG, OTOGL, P2RX2, PAX1, PAX2, PAX3, PBX1, PCDH15, PDSS1, PDZD7, PEX1, PJVK, PLOD3, PLS1, PMP22, PNPT1, POLD1, POU3F4, POU4F3, PPIP5K2, PRORP, PRPS1, PSMC3, PTPRQ, RABGAP1, RDX, RFT1, RIPOR2, RNF220, ROR1, S1PR2, SALL1, SALL4, SCD5, SERAC1, SERPINB6, SGPL1, SIX1, SIX5, SLC12A2, SLC17A8, SLC19A2, SLC26A4, SLC26A5, SLC4A11, SLC52A2, SLC52A3, SLC9A1, SLITRK6, SMPX, SNAI2, SOX10, SOX2, SPATC1L, SPEN, SPNS2, SPTBN4, STRC, STXBP3, SUCLA2, SYNE4, TBC1D24, TBL1Y, TECTA, THOC1, THUMPD1, TIMM8A, TJP2, TMC1, TMEM132E, TMEM43, TMIE, TMPRSS3, TMTC2, TNC, TOP2B, TPRN, TRAF7, TRIOBP, TRPV4, TSPEAR, TUBB4B, TXNL4A, USH1C, USH1G, USH2A, USP48, USP53, VPS33B, WBP2, WFS1, WHRN, YARS1, ZMIZ1

Column: 439_2023_2563_MOESM1_ESM.xlsx-Kidneyome_SuperPanel-Entity_Name; 439_2023_2563_MOESM1_ESM.xlsx-Kidneyome_SuperPanel-Gene_Symbol; 439_2023_2563_MOESM1_ESM.xlsx-Kidneyome_SuperPanel-HGNC
Caption: Supplementary file 1 (XLSX 129 kb)
Genes (446): ACE, ACTG2, ACTN4, ADAMTS13, ADAMTS9, ADCY10, AFF3, AGT, AGTR1, AGXT, AHI1, AIRE, ALG5, ALG8, ALG9, ALMS1, ALPL, AMMECR1, AMN, ANKS6, ANLN, ANOS1, AP2S1, APOA1, APOE, APOL1, APRT, AQP2, ARHGAP24, ARHGDIA, ARL13B, ARL6, ATP1A1, ATP6V0A4, ATP6V1B1, ATP6V1C2, ATXN10, AVPR2, B9D1, B9D2, BBIP1, BBS1, BBS10, BBS12, BBS2, BBS4, BBS5, BBS7, BBS9, BCS1L, BICC1, BMP4, BMP7, BNC2, BSND, C1GALT1C1, C2CD3, C3, CA2, CACNA1D, CACNA1H, CACNA1S, CASR, CC2D2A, CCDC28B, CCNQ, CD151, CD2AP, CD46, CDC5L, CDC73, CDKN1B, CDX2, CENPF, CEP104, CEP120, CEP164, CEP290, CEP41, CEP55, CEP83, CFB, CFH, CFHR1, CFHR2, CFHR3, CFHR5, CFI, CHD1L, CHD7, CHRNA3, CILK1, CLCN2, CLCN5, CLCNKA, CLCNKB, CLDN10, CLDN16, CLDN19, CNNM2, COL4A1, COL4A2, COL4A3, COL4A4, COL4A5, COQ2, COQ6, COQ7, COQ8A, COQ8B, CPLANE1, CPT2, CRB2, CSPP1, CTNS, CTU2, CUBN, CUL3, CYP11B1, CYP11B2, CYP17A1, CYP21A2, CYP24A1, CYP27B1, CYP2R1, CYS1, DAAM2, DACT1, DCDC2, DDX59, DGKE, DHCR7, DLC1, DMP1, DNAJB11, DSTYK, DYNC2H1, DYNC2I1, DYNC2I2, DYRK1A, DZIP1L, EGF, EGFR, EHD1, EHHADH, EMP2, ENPP1, EVC, EVC2, EXOC3L2, EYA1, EZH2, FAH, FAM111A, FAM20A, FAM20C, FAN1, FAT1, FGA, FGF10, FGF20, FGF23, FGF8, FGFR1, FGFR2, FGFR3, FN1, FOXC1, FOXC2, FOXI1, FOXP1, FRAS1, FREM1, FREM2, FXYD2, GALNT3, GANAB, GATA3, GATM, GCM2, GDF6, GFRA1, GLA, GLI3, GLIS2, GNA11, GNAS, GON7, GPC3, GREB1L, GRHPR, GRIP1, GSN, HAAO, HNF1B, HNF4A, HOGA1, HOXA13, HOXA4, HOXB6, HPRT1, HPSE2, HS2ST1, HSD11B2, HSD3B2, HSPA9, HYLS1, IFT122, IFT140, IFT172, IFT27, IFT43, IFT54, IFT57, IFT74, IFT81, IL1RAP, INF2, INPP5E, INVS, IQCB1, ITGA3, ITGA8, ITGB4, ITSN1, ITSN2, JAG1, KANK1, KANK2, KANK4, KATNIP, KCNA1, KCNJ1, KCNJ10, KCNJ16, KCNJ5, KDM6A, KIAA0586, KIAA0753, KIF14, KIF7, KIRREL1, KL, KLHL3, KMT2D, KYNU, LAGE3, LAMA5, LAMB2, LCAT, LIFR, LMNA, LMX1B, LRIG2, LRP2, LRP4, LRP5, LYZ, LZTFL1, MAFB, MAGED2, MAGI2, MAPKBP1, MEFV, MEN1, MKKS, MKS1, MMACHC, MMUT, MOCOS, MUC1, MYH9, MYO1E, MYOCD, NADSYN1, NDUFAF6, NEK1, NEK8, NFIA, NHERF1, NIPBL, NLRP3, NOS1AP, NOTCH2, NPHP1, NPHP3, NPHP4, NPHS1, NPHS2, NPNT, NR3C1, NR3C2, NUP107, NUP133, NUP160, NUP205, NUP37, NUP85, NUP93, OCRL, OFD1, OSGEP, OXGR1, P3H2, PAN2, PAX2, PBX1, PCBD1, PDE3A, PDE6D, PDIA6, PDSS2, PHEX, PKD1, PKD2, PKHD1, PLCE1, PMM2, POC1B, PODXL, PRDM15, PRKCSH, PTH, PTH1R, PTPRO, RCAN1, REN, RET, RMND1, ROBO1, ROBO2, ROR2, RPGRIP1L, RRAGD, RRM2B, SALL1, SALL4, SARS2, SCARB2, SCLT1, SCN4A, SCNN1A, SCNN1B, SCNN1G, SDCCAG8, SEC16B, SEC61A1, SEC63, SEMA3A, SGPL1, SHROOM4, SIX1, SIX2, SIX5, SLC12A1, SLC12A3, SLC1A1, SLC20A1, SLC22A12, SLC26A1, SLC2A2, SLC2A9, SLC34A1, SLC34A3, SLC36A2, SLC3A1, SLC41A1, SLC4A1, SLC4A4, SLC5A2, SLC6A19, SLC6A20, SLC6A6, SLC7A7, SLC7A9, SLIT2, SMARCAL1, SON, SOX11, SOX17, SPRY2, SRGAP1, STRA6, STRADA, STX16, TBC1D1, TBC1D8B, TBCE, TBX18, TCTN1, TCTN2, TCTN3, TFAP2A, THBD, TMEM107, TMEM138, TMEM216, TMEM231, TMEM237, TMEM260, TMEM67, TNS2, TNXB, TOP2B, TP53RK, TPRKB, TRAP1, TRIM32, TRIM8, TRPC6, TRPM6, TSC1, TSC2, TSEN2, TTC21B, TTC8, TULP3, TXNDC15, UMOD, UPK3A, VDR, VHL, VIPAS39, VPS33B, VTN, WBP11, WDPCP, WDR19, WDR35, WDR72, WDR73, WLS, WNK1, WNK4, WNT4, WNT5A, WNT9B, WT1, XDH, XPNPEP3, XPO5, YRDC, ZIC3, ZMYM2, ZNF423, ZNG1A

Column: 439_2023_2563_MOESM1_ESM.xlsx-Kidneyome_SuperPanel-EnsemblId_GRch37
Caption: Supplementary file 1 (XLSX 129 kb)
Genes (442): ACE, ACTG2, ACTN4, ADAMTS13, ADAMTS9, ADCY10, AFF3, AGT, AGTR1, AGXT, AHI1, AIRE, ALG5, ALG8, ALG9, ALMS1, ALPL, AMMECR1, AMN, ANKS6, ANLN, ANOS1, AP2S1, APOA1, APOE, APOL1, APRT, AQP2, ARHGAP24, ARHGDIA, ARL13B, ARL6, ATP1A1, ATP6V0A4, ATP6V1B1, ATP6V1C2, ATXN10, AVPR2, B9D1, B9D2, BBIP1, BBS1, BBS10, BBS12, BBS2, BBS4, BBS5, BBS7, BBS9, BCS1L, BICC1, BMP4, BMP7, BNC2, BSND, C1GALT1C1, C2CD3, C3, CA2, CACNA1D, CACNA1H, CACNA1S, CASR, CC2D2A, CCDC28B, CD151, CD2AP, CD46, CDC5L, CDC73, CDKN1B, CDX2, CENPF, CEP104, CEP120, CEP164, CEP290, CEP41, CEP55, CEP83, CFB, CFH, CFHR1, CFHR2, CFHR3, CFHR5, CFI, CHD1L, CHD7, CHRNA3, CILK1, CLCN2, CLCN5, CLCNKA, CLCNKB, CLDN10, CLDN16, CLDN19, CNNM2, COL4A1, COL4A2, COL4A3, COL4A4, COL4A5, COQ2, COQ6, COQ7, COQ8A, COQ8B, CPLANE1, CPT2, CRB2, CSPP1, CTNS, CTU2, CUBN, CUL3, CYP11B1, CYP11B2, CYP17A1, CYP21A2, CYP24A1, CYP27B1, CYP2R1, CYS1, DAAM2, DACT1, DCDC2, DDX59, DGKE, DHCR7, DLC1, DMP1, DNAJB11, DSTYK, DYNC2H1, DYNC2I1, DYNC2I2, DYRK1A, DZIP1L, EGF, EGFR, EHD1, EHHADH, EMP2, ENPP1, EVC, EVC2, EYA1, EZH2, FAH, FAM111A, FAM20A, FAM20C, FAN1, FAT1, FGA, FGF10, FGF20, FGF23, FGF8, FGFR1, FGFR2, FGFR3, FN1, FOXC1, FOXC2, FOXI1, FOXP1, FRAS1, FREM1, FREM2, FXYD2, GALNT3, GANAB, GATA3, GATM, GCM2, GDF6, GFRA1, GLA, GLI3, GLIS2, GNA11, GNAS, GON7, GPC3, GREB1L, GRHPR, GRIP1, GSN, HAAO, HNF4A, HOGA1, HOXA13, HOXA4, HOXB6, HPRT1, HPSE2, HS2ST1, HSD11B2, HSD3B2, HSPA9, HYLS1, IFT122, IFT140, IFT172, IFT27, IFT43, IFT54, IFT57, IFT74, IFT81, IL1RAP, INF2, INPP5E, INVS, IQCB1, ITGA3, ITGA8, ITGB4, ITSN1, ITSN2, JAG1, KANK1, KANK2, KANK4, KATNIP, KCNA1, KCNJ1, KCNJ10, KCNJ16, KCNJ5, KDM6A, KIAA0586, KIAA0753, KIF14, KIF7, KIRREL1, KL, KLHL3, KMT2D, KYNU, LAGE3, LAMA5, LAMB2, LCAT, LIFR, LMNA, LMX1B, LRIG2, LRP2, LRP4, LRP5, LYZ, LZTFL1, MAFB, MAGED2, MAGI2, MAPKBP1, MEFV, MEN1, MKKS, MKS1, MMACHC, MMUT, MOCOS, MUC1, MYH9, MYO1E, MYOCD, NADSYN1, NDUFAF6, NEK1, NEK8, NFIA, NHERF1, NIPBL, NLRP3, NOS1AP, NOTCH2, NPHP1, NPHP3, NPHP4, NPHS1, NPHS2, NPNT, NR3C1, NR3C2, NUP107, NUP133, NUP160, NUP205, NUP37, NUP85, NUP93, OCRL, OFD1, OSGEP, OXGR1, P3H2, PAN2, PAX2, PBX1, PCBD1, PDE3A, PDE6D, PDIA6, PDSS2, PHEX, PKD1, PKD2, PKHD1, PLCE1, PMM2, POC1B, PODXL, PRDM15, PRKCSH, PTH, PTH1R, PTPRO, RCAN1, REN, RET, RMND1, ROBO1, ROBO2, ROR2, RPGRIP1L, RRAGD, RRM2B, SALL1, SALL4, SARS2, SCARB2, SCLT1, SCN4A, SCNN1A, SCNN1B, SCNN1G, SDCCAG8, SEC16B, SEC61A1, SEC63, SEMA3A, SGPL1, SHROOM4, SIX1, SIX2, SIX5, SLC12A1, SLC12A3, SLC1A1, SLC20A1, SLC22A12, SLC26A1, SLC2A2, SLC2A9, SLC34A1, SLC34A3, SLC36A2, SLC3A1, SLC41A1, SLC4A1, SLC4A4, SLC5A2, SLC6A19, SLC6A20, SLC6A6, SLC7A7, SLC7A9, SLIT2, SMARCAL1, SON, SOX11, SOX17, SPRY2, SRGAP1, STRA6, STRADA, STX16, TBC1D1, TBC1D8B, TBX18, TCTN1, TCTN2, TCTN3, TFAP2A, THBD, TMEM107, TMEM138, TMEM216, TMEM231, TMEM237, TMEM260, TMEM67, TNS2, TNXB, TOP2B, TP53RK, TPRKB, TRAP1, TRIM32, TRIM8, TRPC6, TRPM6, TSC1, TSC2, TSEN2, TTC21B, TTC8, TULP3, TXNDC15, UMOD, UPK3A, VDR, VHL, VIPAS39, VPS33B, VTN, WBP11, WDPCP, WDR19, WDR35, WDR72, WDR73, WLS, WNK1, WNK4, WNT4, WNT5A, WNT9B, WT1, XDH, XPNPEP3, XPO5, YRDC, ZIC3, ZMYM2, ZNF423, ZNG1A

Column: 439_2023_2563_MOESM1_ESM.xlsx-Kidneyome_SuperPanel-EnsemblId_GRch38
Caption: Supplementary file 1 (XLSX 129 kb)
Genes (445): ACE, ACTG2, ACTN4, ADAMTS13, ADAMTS9, ADCY10, AFF3, AGT, AGTR1, AGXT, AHI1, AIRE, ALG5, ALG8, ALG9, ALMS1, ALPL, AMMECR1, AMN, ANKS6, ANLN, ANOS1, AP2S1, APOA1, APOE, APOL1, APRT, AQP2, ARHGAP24, ARHGDIA, ARL13B, ARL6, ATP1A1, ATP6V0A4, ATP6V1B1, ATP6V1C2, ATXN10, AVPR2, B9D1, B9D2, BBIP1, BBS1, BBS10, BBS12, BBS2, BBS4, BBS5, BBS7, BBS9, BCS1L, BICC1, BMP4, BMP7, BNC2, BSND, C1GALT1C1, C2CD3, C3, CA2, CACNA1D, CACNA1H, CACNA1S, CASR, CC2D2A, CCDC28B, CCNQ, CD151, CD2AP, CD46, CDC5L, CDC73, CDKN1B, CDX2, CENPF, CEP104, CEP120, CEP164, CEP290, CEP41, CEP55, CEP83, CFB, CFH, CFHR1, CFHR2, CFHR3, CFHR5, CFI, CHD1L, CHD7, CHRNA3, CILK1, CLCN2, CLCN5, CLCNKA, CLCNKB, CLDN10, CLDN16, CLDN19, CNNM2, COL4A1, COL4A2, COL4A3, COL4A4, COL4A5, COQ2, COQ6, COQ7, COQ8A, COQ8B, CPLANE1, CPT2, CRB2, CSPP1, CTNS, CTU2, CUBN, CUL3, CYP11B1, CYP11B2, CYP17A1, CYP21A2, CYP24A1, CYP27B1, CYP2R1, CYS1, DAAM2, DACT1, DCDC2, DDX59, DGKE, DHCR7, DLC1, DMP1, DNAJB11, DSTYK, DYNC2H1, DYNC2I1, DYNC2I2, DYRK1A, DZIP1L, EGF, EGFR, EHD1, EHHADH, EMP2, ENPP1, EVC, EVC2, EXOC3L2, EYA1, EZH2, FAH, FAM111A, FAM20A, FAM20C, FAN1, FAT1, FGA, FGF10, FGF20, FGF23, FGF8, FGFR1, FGFR2, FGFR3, FN1, FOXC1, FOXC2, FOXI1, FOXP1, FRAS1, FREM1, FREM2, FXYD2, GALNT3, GANAB, GATA3, GATM, GCM2, GDF6, GFRA1, GLA, GLI3, GLIS2, GNA11, GNAS, GON7, GPC3, GREB1L, GRHPR, GRIP1, GSN, HAAO, HNF1B, HNF4A, HOGA1, HOXA13, HOXA4, HOXB6, HPRT1, HPSE2, HS2ST1, HSD11B2, HSD3B2, HSPA9, HYLS1, IFT122, IFT140, IFT172, IFT27, IFT43, IFT54, IFT57, IFT74, IFT81, IL1RAP, INF2, INPP5E, INVS, IQCB1, ITGA3, ITGA8, ITGB4, ITSN1, ITSN2, JAG1, KANK1, KANK2, KANK4, KATNIP, KCNA1, KCNJ1, KCNJ10, KCNJ16, KCNJ5, KDM6A, KIAA0586, KIAA0753, KIF14, KIF7, KIRREL1, KL, KLHL3, KMT2D, KYNU, LAGE3, LAMA5, LAMB2, LCAT, LIFR, LMNA, LMX1B, LRIG2, LRP2, LRP4, LRP5, LYZ, LZTFL1, MAFB, MAGED2, MAGI2, MAPKBP1, MEFV, MEN1, MKKS, MKS1, MMACHC, MMUT, MOCOS, MUC1, MYH9, MYO1E, MYOCD, NADSYN1, NDUFAF6, NEK1, NEK8, NFIA, NHERF1, NIPBL, NLRP3, NOS1AP, NOTCH2, NPHP1, NPHP3, NPHP4, NPHS1, NPHS2, NPNT, NR3C1, NR3C2, NUP107, NUP133, NUP160, NUP205, NUP37, NUP85, NUP93, OCRL, OFD1, OSGEP, OXGR1, P3H2, PAN2, PAX2, PBX1, PCBD1, PDE3A, PDE6D, PDIA6, PDSS2, PHEX, PKD1, PKD2, PKHD1, PLCE1, PMM2, POC1B, PODXL, PRDM15, PRKCSH, PTH, PTH1R, PTPRO, RCAN1, REN, RET, RMND1, ROBO1, ROBO2, ROR2, RPGRIP1L, RRAGD, RRM2B, SALL1, SALL4, SARS2, SCARB2, SCLT1, SCN4A, SCNN1A, SCNN1B, SCNN1G, SDCCAG8, SEC16B, SEC61A1, SEC63, SEMA3A, SGPL1, SHROOM4, SIX1, SIX2, SIX5, SLC12A1, SLC12A3, SLC1A1, SLC20A1, SLC22A12, SLC26A1, SLC2A2, SLC2A9, SLC34A1, SLC34A3, SLC36A2, SLC3A1, SLC41A1, SLC4A1, SLC4A4, SLC5A2, SLC6A19, SLC6A20, SLC6A6, SLC7A7, SLC7A9, SLIT2, SMARCAL1, SON, SOX11, SOX17, SPRY2, SRGAP1, STRA6, STRADA, STX16, TBC1D1, TBC1D8B, TBX18, TCTN1, TCTN2, TCTN3, TFAP2A, THBD, TMEM107, TMEM138, TMEM216, TMEM231, TMEM237, TMEM260, TMEM67, TNS2, TNXB, TOP2B, TP53RK, TPRKB, TRAP1, TRIM32, TRIM8, TRPC6, TRPM6, TSC1, TSC2, TSEN2, TTC21B, TTC8, TULP3, TXNDC15, UMOD, UPK3A, VDR, VHL, VIPAS39, VPS33B, VTN, WBP11, WDPCP, WDR19, WDR35, WDR72, WDR73, WLS, WNK1, WNK4, WNT4, WNT5A, WNT9B, WT1, XDH, XPNPEP3, XPO5, YRDC, ZIC3, ZMYM2, ZNF423, ZNG1A

Column: 439_2023_2563_MOESM1_ESM.xlsx-Primary_Ovarian_Insufficiency_P-Entity_Name
Caption: Supplementary file 1 (XLSX 129 kb)
Genes (143): AARS2, AIRE, AMH, AMHR2, ANKRD31, ANOS1, ANTXR1, ATG7, ATG9A, AXL, BLM, BMP15, BMP8B, BMPR1A, BMPR1B, BMPR2, BNC1, BRCA2, BTG4, BUB1B, C14orf39, CCDC141, CHD7, CLPP, CPEB1, CYP17A1, CYP19A1, DACH2, DAZL, DCAF17, DIAPH2, DMC1, DUSP6, EIF2B2, EIF2B4, EIF2B5, EIF4ENIF1, ERAL1, ERCC6, ESR1, ESR2, FANCA, FANCC, FANCL, FANCM, FEZF1, FGF17, FGF8, FGFR1, FIGLA, FLRT3, FOXL2, FSHB, FSHR, GALT, GATA4, GDF9, GGPS1, GJA4, GNAS, GNRH1, GNRHR, HARS2, HELQ, HFM1, HNF1B, HROB, HS6ST1, HSD17B4, HSF2BP, IGSF10, IL17RD, INSL3, KASH5, KHDRBS1, KISS1, KISS1R, LARS2, LHB, LHCGR, LHX8, LMNA, MCM8, MCM9, MEIOB, MRPS22, MSH4, MSH5, NANOS3, NBN, NOBOX, NOG, NOTCH2, NR5A1, NUP107, PANX1, PATL2, PEX6, PGRMC1, PMM2, POF1B, POLG, POLR2C, POLR3A, POLR3B, POLR3H, POR, POU5F1, PRDM1, PRDM9, PREPL, PROK2, PROKR2, PSMC3IP, REC8, RNF216, SEMA3A, SGO2, SOHLH1, SOHLH2, SPATA22, SPIDR, STAG3, STAR, SYCE1, SYCP2L, TAC3, TACR3, TFAM, TP63, TUBB8, TWNK, UBR2, WDR11, WDR62, WEE2, WRN, WT1, XRCC2, XRCC4, ZP1, ZP2, ZP3

Column: 439_2023_2563_MOESM1_ESM.xlsx-Primary_Ovarian_Insufficiency_P-Gene_Symbol; 439_2023_2563_MOESM1_ESM.xlsx-Primary_Ovarian_Insufficiency_P-EnsemblId_GRch38; 439_2023_2563_MOESM1_ESM.xlsx-Primary_Ovarian_Insufficiency_P-HGNC
Caption: Supplementary file 1 (XLSX 129 kb)
Genes (144): AARS2, AIRE, AMH, AMHR2, ANKRD31, ANOS1, ANTXR1, ATG7, ATG9A, AXL, BLM, BMP15, BMP8B, BMPR1A, BMPR1B, BMPR2, BNC1, BRCA2, BTG4, BUB1B, C14orf39, CCDC141, CHD7, CLPP, CPEB1, CYP17A1, CYP19A1, DACH2, DAZL, DCAF17, DIAPH2, DMC1, DUSP6, EIF2B2, EIF2B4, EIF2B5, EIF4ENIF1, ERAL1, ERCC6, ESR1, ESR2, FANCA, FANCC, FANCL, FANCM, FEZF1, FGF17, FGF8, FGFR1, FIGLA, FLRT3, FMR1, FOXL2, FSHB, FSHR, GALT, GATA4, GDF9, GGPS1, GJA4, GNAS, GNRH1, GNRHR, HARS2, HELQ, HFM1, HNF1B, HROB, HS6ST1, HSD17B4, HSF2BP, IGSF10, IL17RD, INSL3, KASH5, KHDRBS1, KISS1, KISS1R, LARS2, LHB, LHCGR, LHX8, LMNA, MCM8, MCM9, MEIOB, MRPS22, MSH4, MSH5, NANOS3, NBN, NOBOX, NOG, NOTCH2, NR5A1, NUP107, PANX1, PATL2, PEX6, PGRMC1, PMM2, POF1B, POLG, POLR2C, POLR3A, POLR3B, POLR3H, POR, POU5F1, PRDM1, PRDM9, PREPL, PROK2, PROKR2, PSMC3IP, REC8, RNF216, SEMA3A, SGO2, SOHLH1, SOHLH2, SPATA22, SPIDR, STAG3, STAR, SYCE1, SYCP2L, TAC3, TACR3, TFAM, TP63, TUBB8, TWNK, UBR2, WDR11, WDR62, WEE2, WRN, WT1, XRCC2, XRCC4, ZP1, ZP2, ZP3

Column: 439_2023_2563_MOESM1_ESM.xlsx-Primary_Ovarian_Insufficiency_P-EnsemblId_GRch37
Caption: Supplementary file 1 (XLSX 129 kb)
Genes (142): AARS2, AIRE, AMH, AMHR2, ANKRD31, ANOS1, ANTXR1, ATG7, ATG9A, AXL, BLM, BMP15, BMP8B, BMPR1A, BMPR1B, BMPR2, BNC1, BRCA2, BTG4, BUB1B, C14orf39, CCDC141, CHD7, CLPP, CPEB1, CYP17A1, CYP19A1, DACH2, DAZL, DCAF17, DIAPH2, DMC1, DUSP6, EIF2B2, EIF2B4, EIF2B5, EIF4ENIF1, ERAL1, ERCC6, ESR1, ESR2, FANCA, FANCC, FANCL, FANCM, FEZF1, FGF17, FGF8, FGFR1, FIGLA, FLRT3, FMR1, FOXL2, FSHB, FSHR, GALT, GATA4, GDF9, GGPS1, GJA4, GNAS, GNRH1, GNRHR, HARS2, HELQ, HFM1, HROB, HS6ST1, HSD17B4, HSF2BP, IGSF10, IL17RD, INSL3, KASH5, KHDRBS1, KISS1, KISS1R, LARS2, LHB, LHCGR, LHX8, LMNA, MCM8, MCM9, MEIOB, MRPS22, MSH4, MSH5, NANOS3, NBN, NOBOX, NOG, NOTCH2, NR5A1, NUP107, PANX1, PATL2, PEX6, PGRMC1, PMM2, POF1B, POLG, POLR2C, POLR3A, POLR3B, POLR3H, POR, POU5F1, PRDM1, PRDM9, PREPL, PROK2, PROKR2, PSMC3IP, REC8, RNF216, SEMA3A, SGO2, SOHLH1, SOHLH2, SPATA22, SPIDR, STAG3, STAR, SYCE1, SYCP2L, TAC3, TACR3, TFAM, TP63, TWNK, UBR2, WDR11, WDR62, WEE2, WRN, WT1, XRCC2, XRCC4, ZP1, ZP2, ZP3

Column: 439_2023_Article_2563.pdf-2-Gene
Genes (14): AARS2, CLPB, CLPP, ERAL1, HARS2, HAX1, LARS2, LRPPRC, MRPS7, POLG, PRORP, RMND1, TFAM, TWNK
